Source: Rummagene, which extracts columns of genes from supplementary tables. Genes are given as human symbols even where the study used another organism, and not in the table's order.

Genes (272): PRR19, GRIK1, RAP2A, C1QTNF4, POLR3E, AP1G2, ZMYND19, FUT1, KIRREL2, DMWD, BCAS3, PKD1, ZNF512B, SULT4A1, LSM14B, IGFBP6, PPHLN1, H2AJ, NNAT, USP12, RNF26, AFF2, TACR2, PRPS2, IDS, B4GALT5, NEFH, REXO1, RNF24, RAB40C, IGHMBP2, SPTBN4, MCF2, FXR2, RPAP1, SLC7A6, HSPA8, ZBTB7A, ATP2B1, CDKN2D, TM6SF1, CHP1, VPREB3, MBTPS2, PEAK1, PRC1, CKAP5, ZNF77, AMFR, KCNC3, GSPT1, TUBG1, PGP, PGAP6, CRTAC1, THOP1, ADCYAP1, ZFTA, CDCA5, RRAD, MRM3, C16orf95, XPOT, C17orf100, FOXJ2, ZFP90, CACNG5, TSLIG3B, CBARP, CLTC, CDYL2, TSGA10IP, SMIM10L2A, UBE2O, PPP3CB, CCNDBP1, ANKRD24, UNC79, PDE4A, DOC2B, SCML2, CDC6, AP5S1, RNASEH2B, CLEC4G, STMN3, KRT81, PDZD9, CAMTA2, ZNF530, MLX, GRAMD1B, SCRT2, SCARF2, GEMIN7, KCNMB4, ZSWIM4, CIC, PGBDF, SPIN2B, KLK7, GPRASP1, CENPN, RRN3, CHAF1B, SUMO3, CBFA2T3, PIP5K1C, ACRV1, LZTS3, CCNA1, ZNF554, RASL11A, MRPL42, ZBTB25, BICDL2, HDIP1, ATXN7L3B, SRRM4, NSF, RAB9B, ZNF843, HS3ST2, TOMM34, ZNF689, PDZD4, ESCO1, EGLN2, SHFL, GLE1, AHSA1, RRM1, PPRC1, PITPNM2, PNMA6F, PRNP, CBLN4, ST8SIA3, CTSF, MAP1LC3A, CYP46A1, NRSN2, FAM234B, CCDC106, TRIM9, MSANTD4, DNAJA4, INHBC, MYO5A, NF2, LHB, KLHL34, GID4, SORD, GAS6, KCNA1, CCL3, IPO4, CCDC157, TBKBP1, GRIN2B, NIN, PSMC4, SENP8, SLC25A16, ZNF229, CACNA1F, TTC19, KLF5, PTGR3, PTGIS, TTC3, DDX28, PPP1R9B, POLR2A, NAGPA, ABCD2, NLRC3, AFG3L2, BAIAP3, PARN, MBTPS1, HAPLN4, GPC3, SOHLH2, ZFP3, SLC29A2, PTPRR, CDK17, DPH1, GSTO2, ZNF324, HYLS1, ARHGDIG, IGF1, USP47, POLR2C, GRB2, CADM1, SUDS3, CDKL1, SCN3B, RLIM, CES3, APBB1, ADRA1D, GGN, KBTBD4, TDRD12, BAG5, MORN4, LIN52, CDH2, C19orf12, SHC2, SRSF6, SIRT3, MAFG, CACNA1G, CACNA1C, ZNF875, SENP3, HSP90AA1, ZSCAN29, DNAAF9, NUDT11, GATC, PSMD13, SPRED3, ABCC8, PTPRM, HPRT1, SYT1, BICDL1, DOK6, L3MBTL1, KNDC1, TLE6, ELOVL3, RILP, FBXL19, IQSEC3, DCAF11, NOPCHAP1, RAB3A, CMAS, GART, IDH3A, ZNF91, EIF1AD, RHOF, FLCN, TIPE1, RPP25, SGSH, XK, AURKA, SIRAL2, WIZ, CALR, TMEM132E, VAC14, MPP3, TUBB4A, TIMM10B, SPATA7, FANCF, DCTN5, SNAP29, HCN2, RHEBL1, PPP6R1
Column: elife-70779-fig8-data2.xlsx-Raw_enrichment_results-Unnamed_620
Caption: of the adjusted p-value of each term. See also Figure 8—source data 1 and **Figure 8—source data 2**  Enrichment results of the genes in the consensus module (colored ‘turquoise’)

Genes (276): RPA1, FAABTP, ZNF512B, SLX4, ZNF675, AKAP5, MED9, PABIR2, SORCS3, DDRGK1, ERC1, ABHD12B, CLIP3, B4GALT6, DEGS2, CPNE7, TIAM1, PSMD12, PKP3, MAGED1, FGF13, SPTAN1, B4GALT5, VPS39, HSD11B2, IPO4, NPAS4, CMIP, RAB40C, PNPLA5, ATCAY, ESRP2, RNF215, TTC8, SLC2A11, EIF1AD, NUP88, RAB35, RNPS1, FXR2, MRPL10, ALKBH1, CHAF1B, FBXL19, TUBGCP2, NTN4, TANGO6, ARPP19, JPH4, DRG2, CACNA1B, DYRK1A, USP2, TNFSF9, RSPO4, LIAT1, PSD, H4C16, SPRED3, PI4K2A, ST8SIA1, NEDD4L, ALG1, STX1B, CYGB, ATL1, ASB2, BCAS4, FAM241B, SENP3, SIM2, UNKL, NOLC1, DUOX2, RYR1, SBNO1, SVIP, CIT, APAF1, ZNF569, PPP1R37, RTTN, SRRM4, ZNF582, MTRF1, SPINDOC, LTBP2, FAAP24, ZPR1, CDKN2D, KRT8, ST8SIA2, ZNF180, ATRN, DHRS11, INTS6, TRAPPC2, ICAM5, ZBTB45, CHP2, ASGR1, RAB12, MYPOP, KCNC2, ZNF830, CHAMP1, PTPRR, EFNB3, LIN7B, HPRT1, USP27X, DKK3, ZNF556, TULP2, ZCCHC18, CENPV, PANK2, DYNLT3, GRIN2B, CENPN, L1CAM, TUBG2, SIPA1L3, RTF1, SLC2A13, TLE6, CD99L2, SCAMP5, SSBP4, PTCHD1, LRFN3, NPIPA5, ZFP3, FKBP4, PSMD13, RASGRP1, CREB3L3, P2RX6, ZNF778, HYLS1, TIMM22, C12orf75, GMPR2, PI4KA, MADCAM1, SS18L1, WNT3, CCNA1, PHLPP2, SLC26A11, TLE5, SLC23A2, DDX21, CDR2, GNPNAT1, NACC1, MPP2, CDKL5, CARM1, PPFIA2, TMEM185A, LTBP4, UCHL3, RUSF1, TLK2, ZNF134, PALM3, TINCR, CLMP, SEH1L, LRRC55, FBXO31, SLC9A5, GGNBP2, CABP7, ABCC1, IPO5, WBP11, PIGT, FAM180B, SLX9, GPRASP2, NRGN, MYG1, OR1F1, KCNC1, GNS, NETO2, ANKRD27, EEF2K, FHIP1B, TM6SF2, ZXDB, RAB26, IDH3A, CHRNA5, ZSCAN2, GSS, TUBGCP4, CA10, ATP1A3, ZSCAN29, SMPD3, TMEM145, CA4, KLK10, PRMT7, TPCN2, SLC35D4, DBNDD1, CDH3, NOTUM, CSTF1, FLT3, CST6, GARIN5A, KBTBD3, RNF157, SHD, RETREG3, KCNA5, CSTPP1, GALR1, AURKA, CAMK2G, VPS51, POLRMT, CSNK2A1, TUBA1B, DDX25, CACNA1G, UNC119B, MNT, CELF6, FAM90A1, PRR36, MEAK7, TOX2, INHBE, SCN3B, ZNF215, CNNM1, DNAJA4, MRTFB, PRNP, L3MBTL1, ZNF546, CCDC87, PDZD4, ZNF57, THOC5, KLF16, ZNF839, PRICKLE1, SLC25A15, DOK4, VSTM2L, NUDT21, KLHL10, RHBDL1, NEXMIF, SAMD10, LDOC1, RASL11A, NT5DC3, IL11, HPX, NUDT4, LPIN2, PPP1R13B, EFNA2, BCL7A, EPS15L1, USP31, TBC1D22A, PGAP6
Column: elife-70779-fig8-data2.xlsx-Raw_enrichment_results-Unnamed_621
Caption: of the adjusted p-value of each term. See also Figure 8—source data 1 and **Figure 8—source data 2**  Enrichment results of the genes in the consensus module (colored ‘turquoise’)

Genes (274): CAPS2, RTN4RL2, LRRC57, RMC1, MTUS2, CLPTM1, CARM1, DDX25, ACP2, CAPN12, FDX2, RERG, CMIP, NRXN3, TANGO6, CRK, COL13A1, ACSL4, MICAL2, SPTB, GEMIN4, KCNAB3, HUNK, KIFBP, CDS2, ZNF821, ZNF667, HS3ST2, SPPL3, METTL22, ELOVL3, AMDHD1, NETO1, RPAIN, RAB11FIP3, FBXO22, OTUB2, YJEFN3, DPF1, NKPD1, ENDOV, PRSS8, DOC2B, RAI1, C19orf73, SIRPA, RSPO4, AASDHPPT, NRGN, LIG3, H2AJ, PELI3, TGFBR3L, HSD11B2, FLT3, PKNOX2, CPNE7, NUAK1, EEF2, ADISSP, SLC7A4, CPNE6, LRRK2, TOX2, EARS2, HNRNPL, ITFG1, CALCOCO1, TGM1, GPRASP3, YIPF2, RALBP1, FAABTP, AKAIN1, TRAF3, GABRQ, CABIN1, CDON, SLC30A4, C1QTNF4, RNF24, THY1, MEGF8, NIN, HLF, SP6, RAE1, MAGEC3, B3GNT4, SEC14L4, CERS3, ZNF263, LRRC56, STK24, CCDC34, SNAP29, SIM2, ITPKA, NUP88, KIAA0513, LMO7, TMEM272, TUB, MRM1, DNASE1L1, CASKIN1, NOVA2, PAFAH1B1, KRABD5, CDKN3, HCN2, FXR2, RHBDL1, RNMT, TDRD12, BCAS4, BICDL1, TCEA2, DDX55, GABARAPL1, RTL8C, CDC25B, GNA11, ANO1, PCBP3, JPH3, VAMP1, HAS3, C2CD5, TDRD9, KCNG2, TUBB8, MBTPS1, ABCA3, VWA8, MCOLN1, PLA2G15, TUBG1, RAC3, GAREM1, CD99L2, MAPK8IP3, MAGED4B, SLC6A15, FBXL15, CRABP1, CALY, CSNK1G2, PABIR2, LHB, DUSP14, KBTBD6, MXRA7, ZNF780A, DEDD2, KCNJ6, SYAP1, PRKACA, TOM1L1, CALM1, MYZAP, TRIM3, ZNF287, SPATA2L, PRPH, RNF152, HSFX1, TAFA5, SLC23A2, SORCS1, ZNF551, HSP90B1, GRAMD1B, DLG4, SHD, AFG2B, TP53BP1, IGLON5, TSPAN7, ANKS1B, G6PC3, KRT18, PLK5, ZNF592, ZNF529, SYNE4, PRKCB, WIF1, CYB561, LONP1, CYGB, ZER1, MMP15, SAMD10, ZNF681, ARHGEF9, UBE2S, OGFOD1, FSIP1, ALKBH5, POLR3E, CHRNA3, KPNB1, AVPI1, AREL1, AFF2, IER2, GDI1, SPTBN2, NTN4, PTGES3L, ZNF77, TRIB3, NIPSNAP1, ARIH1, SLC35E1, ATP6V0D1, WNT5B, ZNF57, PDHA1, RADX, ZFP90, NUDT10, MARK2, ARSG, APPBP2, DYRK1A, TTI1, RTN4RL1, UBXN6, ALOX12B, SF3B2, ITFG2, PUS7L, TRIM9, BMERB1, LRP3, PKP3, CST6, MMP24OS, FGF22, PNPLA3, ADNP, NPIPA2, WFDC2, ZNF570, WDR24, KCNH4, SLC25A15, STX1B, PARP2, TRAP1, ACOT9, SIRT4, GDAP1L1, SERGEF, GMPR2, GOT1, ASPDH, TRHDE, CCDC157, GID8, FXYD2, ZNHIT2, AP3M1, TLE5, REX1BD, XRCC1, MARS1, NUMBL, CCKBR, WARS1, MAGEE1, PDK3
Column: elife-70779-fig8-data2.xlsx-Raw_enrichment_results-Unnamed_622
Caption: of the adjusted p-value of each term. See also Figure 8—source data 1 and **Figure 8—source data 2**  Enrichment results of the genes in the consensus module (colored ‘turquoise’)

Genes (276): UBE2L3, MIEF2, FAAP24, CDH13, PRSS8, DPP3, SEL1L, SF3B2, ZBTB7A, FSD1, CCDC144A, ZDHHC24, RTL6, COL6A1, CAMSAP3, CILP2, PEAK1, BBS4, MYCBP2, ALKBH6, PRR15L, LMNTD2, PKNOX2, LTK, VSIG10L, JMJD6, TM9SF2, ATP7B, CACNG3, SLC30A4, SLC12A1, SPATA2L, UBL4A, ZNF540, GBF1, SCN3B, TM2D3, NUDT11, MTUS2, PNMA3, PDK3, NPIPA7, CD99L2, METTL15, OPRL1, PMEPA1, TGM1, NEURL4, HDAC5, ESRRB, HAUS2, COASY, RAB22A, SNAPC2, PACS1, ADNP, BECN1, ZNF267, NYNRIN, SEMA6B, UBFD1, DPH1, CAPN1, PDXDC1, ADRA1D, SSTR2, GCH1, KCNMB4, ZFYVE27, GLG1, PITPNM3, ZNF154, CACNA1A, TRIM9, LDHC, CABP1, CTU2, PIP4P1, AMDHD1, MMP24, TCEAL1, ZNF726, AIFM2, NRIP2, SMIM10L2B, PDCD2L, KRTAP5-9, NPTX1, CYP2A6, TRIM72, PNMA8C, HAPSTR1, KLHL26, RTL8C, SPATS2, ALOX12B, PPIP5K1, MMD, RAB15, ZMYND11, IGSF5, MLST8, SLC35E4, TRHDE, TSC22D3, PTPRO, TMEM117, KLHL33, OR2C1, KIF5A, RPAIN, HNRNPL, ARL2BP, KRAS, HLCS, SPRN, ALG12, SRXN1, CELF5, SLC7A6, MADD, RASGRF1, ADCY9, TOP6BL, STT3A, PPP4R4, RIC3, AMN, FBXL16, SH3KBP1, LIN7B, MED26, CABP7, GEMIN7, TNFRSF11A, IPO4, OSBP2, HK1, BTBD2, SOCS7, SGSM1, GSE1, ACOT8, MISP, PPHLN1, PRDM15, METTL2A, CFAP20, FBXO27, HSDL1, PAK3, BLTP3B, WDR24, ZNF519, VWA8, MAP1A, P2RX6, LRRC55, FAHD1, ABCC1, ALPK3, COX11, CTCF, RPH3AL, ALDH1A2, EIF2AK4, STK35, CDR2, GLT8D2, GUCY1A2, PIGQ, TOM1L2, XPNPEP1, HAS3, GRIK4, HES7, PRRG3, FAM156A, DGKH, SLC66A2, OSBPL8, CHRNA4, BMAL1, ADGRL1, C10orf95, PHKB, PDE4A, ASPG, ACACA, TXNDC16, FBXL14, FXYD6, KBTBD7, SLC43A2, SLC32A1, ZNF503, CCNF, C12orf43, SLC7A1, AMER1, TMEM74B, MAP3K10, ATP6AP1, BEX1, CCDC92, ASXL3, ELK3, PHLDB3, KLF16, APBB1, TBC1D13, YIPF2, CRK, RCOR2, ARFIP2, LRRC56, BLOC1S3, MXRA7, ATP6V0D1, LRRC4B, NUDT4, FANCA, SHBG, AP5S1, EPB41L3, LANCL3, TMEM185A, POLR3B, VAPA, TBKBP1, PANK2, URB1, RUNDC1, PPFIA3, FASN, VPS33A, PTGR3, TIMM29, IFFO1, KCNN4, GSK3A, SERINC3, GNG13, CHUK, RAB35, TTC39C, TRMT6, SPRYD3, RAI2, USP31, ZFP28, EPN1, EIF2S3B, CDS2, CDH3, GDAP1L1, GNA11, P2RX5, SLC9A7, WBP11, KCNG1, TTC7B, CHRNA5, ACE, CLP1, RPUSD4, POLRMT, MLLT1, CHTF8, WDR25, ZNF382, ATRX, CBX5, TLE6, AFF2, NLE1
Column: elife-70779-fig8-data2.xlsx-Raw_enrichment_results-Unnamed_623
Caption: of the adjusted p-value of each term. See also Figure 8—source data 1 and **Figure 8—source data 2**  Enrichment results of the genes in the consensus module (colored ‘turquoise’)

Genes (273): EARS2, SLC35G6, CHGB, SFRP5, OSBP2, ALG11, PNMA6A, PTPRA, TOP1, VSTM2B, DOK4, SGSM2, ZNF575, ACTR6, RRN3, FBXL16, HS3ST2, NAPG, FITM2, CACNA1H, MLX, TP53TG3D, KCNH6, CTXN1, RTN4RL2, SIPA1L3, BEGAIN, ZNF93, PPP2R1A, NTRK3, SPTY2D1, TIMM10B, CDK17, ATP9A, MAPRE2, SEZ6L, UBL4A, PGBDF, PACS1, CHRNA3, CSNK1G2, CCNDBP1, JMJD6, CORO7, GNPNAT1, RASSF7, GALR1, STXBP6, LRP3, CWF19L1, DUT, PITPNM3, CDT1, CELF5, CLIP3, RAB40C, HYLS1, SLC37A1, PSD, CTXN2, NOG, AKAP11, CARMIL2, ZSWIM4, PRRG3, NPIPA9, WDHD1, SMNDC1, RPTOR, PLPPR3, MINAR1, NTN4, PSPN, PIP4P1, RANGRF, LRFN1, FGF22, SLC1A6, PLEKHA5, SYT3, DEPDC5, LMO1, PTGES3L, RORA, CDKN2D, TMEM179, CERK, ZDHHC24, ZC4H2, ZDHHC5, DGKH, IGFBP6, RNF121, PRICKLE1, IRF2BPL, GATC, TMX3, COG1, ZSCAN5B, HLF, TRIM3, TMEM38A, MFSD11, G6PD, SCEL, CDKL5, PRDM15, PCCA, DIP2C, RNF24, LIAT1, TRMT6, HCN4, NELL2, PYDC1, DISP2, GID4, TMEM62, MOCS3, SRPRA, C20orf202, SLC43A2, SMIM10L2A, RTN4RL1, SLC68A1, SIAE, ZKSCAN2, TCEAL1, ELK3, CHP2, MAP7D2, PRH1, VAMP2, LINGO1, UBE2L5, TEDC2, LRTM2, ATXN7L3B, SCRT2, BTBD10, ADAD2, ZNF219, GPR137C, PANK2, LOC102724594, PIANP, C16orf95, MOV10L1, LMNTD2, CCDC157, HSFX1, VAT1, TSPAN9, UTP4, TMX4, SLC7A1, SLC7A4, ZNF181, KCNH3, SPAG4, PRSS36, RERG, FANCA, LYPD5, EID3, TADA2A, SCN4B, ZNF671, FAABTP, ARHGDIG, CELF1, RPS6KA6, SPIRE2, CAMKK1, KIAA0753, ELMOD1, NECAB2, ZSWIM3, CABYR, ZNF470, SYNJ1, SIRT4, PCNT, CIC, CSNK2A2, PDE1B, TMUB2, LBHD2, GPHN, CTCF, TSPYL2, CCNP, MTRF1, ACE, CYP2A7, KCNQ2, ZNF174, CRTC1, POLR1G, TVP23B, TANGO6, LRRC20, FZR1, PNMA6F, UNC119B, TSPAN7, SPATA7, KLHL13, ZNF567, PRNP, NFE2L1, TBCEL, SP6, CTSF, MAPK1, TIGD3, PIP4K2C, MAGED4B, SYT12, CYP2E1, EPOP, GMPR2, TUNAR, LONP2, FLCN, CDK16, SMARCA4, PAK3, CHTF8, GNAS, TACR2, PTPRS, KCNMA1, DOLK, RPS6KA5, EFNB3, ADNP2, ARHGAP28, FBXO27, PRMT7, AP3D1, SCAF1, SELENOV, OTUB1, GRIN2A, PGP, TLE5, PKIG, KCNA4, CLEC4G, CKMT1B, KCNK15, ESCO1, SYT1, KLC2, MEIOB, TM7SF3, RIC8B, SMIM10L2B, ZNRF1, CALM3, BLOC1S3, RABGGTA, DENR, LANCL3, TIMM29, C19orf73, STT3A, CSNK1D, CAMKK2, UBXN6, GNG13, TMED3
Column: elife-70779-fig8-data2.xlsx-Raw_enrichment_results-Unnamed_624
Caption: of the adjusted p-value of each term. See also Figure 8—source data 1 and **Figure 8—source data 2**  Enrichment results of the genes in the consensus module (colored ‘turquoise’)

Genes (276): ZSCAN29, PIP4K2B, PDE2A, CCNDBP1, MAGED2, KNSTRN, STMN3, GRIK5, PPM1F, UNC119B, ATP2B3, CBFA2T3, ZNF335, MBTPS1, FLRT1, CARM1, CLP1, C20orf202, KBTBD4, CCNE1, TMEM25, STK35, CKMT1A, SLC35F2, CEP170B, GNPNAT1, BTBD18, DOK5, MEAK7, AKAP8, C2CD4C, PNMA3, TBC1D24, SPIRE2, BAIAP3, RASGRF1, TPM1, ASPHD2, CELF5, YWHAB, ZNF597, GRK2, CTSF, ACTR1A, TCF25, USP31, SLC35D4, NOPCHAP1, HAS3, MED16, RALBP1, PUS7L, ARHGEF25, NPIPA5, PRPF40B, POLR3A, ZNF30, UTP4, PFAS, SUPT16H, ZNF835, DLK1, CABP1, DPF1, SPC24, PDCD2L, CNKSR2, PRR36, FBXO34, CNIH2, SYCE1, TRPC5, NOVA1, ENOX1, DUSP14, DYRK1B, PRMT1, KCNG2, AP3D1, TRIM72, PTPRO, DGKH, WDR24, HS3ST4, CARMIL2, CIPC, PALM, ST8SIA1, PTMS, PRMT8, ARNT2, SGSM2, MFSD11, TVP23A, SIN3B, PPFIA3, ZNF521, MANSC1, GPR173, RNF34, RILP, COPS2, KIAA0753, TTPAL, RBM12, RUNDC1, LOC122526780, FGF14, FAM241B, GINS3, UBE2Z, GPR68, SUGP2, CACNA1H, NOP9, DUSP5, TMEM121B, GDE1, PISD, N4BP1, SLC5A2, TOMM40, PRRG3, GNAL, PPP1R1A, TIMM50, TMX4, UBE2L3, NRIP1, IGSF22, GNG7, SLC5A3, DDX25, PDHA1, PGAP6, LZTS3, PJA1, GATC, TRMT6, APAF1, PLCB1, SCARB1, RNF215, NDEL1, SLC25A45, CCDC87, VPS35, LRFN1, UBL3, AKAP11, GEMIN4, MINAR1, TRHDE, ZNF215, PTPA, TTC8, SMPD3, KCNAB3, NPIPA9, RAB9B, SLC38A1, KCNC2, GNG13, PNMA6F, TRIM66, GNA11, RASSF7, EDN3, SLC37A1, EIF2S1, GH1, PRKCB, DUSP3, POLR2A, PTPRT, FOXRED1, MFSD12, SYNGR3, RIMS4, WDR44, DRG2, LONP1, MNT, DNAJA3, RNPS1, ZNF582, CD276, KATNB1, HSPH1, DKC1, PARD6A, OBI1, ZFP1, USP11, ATP6AP2, COPB1, C14orf132, WNT8B, LIN7A, MPPE1, RBM11, NIP7, PKNOX1, CACNA1C, ZNF814, ZNF382, UBFD1, ATP2A3, ZNF626, FBXL15, ZNF875, ELAVL1, ABCB9, ARFIP2, LARP4B, FOSB, SMIM10L2A, FOXK2, GABRA3, SC5D, PARPBP, MGAT5B, LSM14B, ZNF711, GCH1, SMARCA4, MED21, MYADM, DGKE, CRB3, TAFA5, AMDHD1, MESP1, PLD3, FBXO31, KLK7, TMEM145, DENND6B, UTP14C, DACT3, DEAF1, ATXN7L3, TGM1, RFPL2, ARL14EP, SLC23A2, ACRV1, DNAJA4, GGNBP2, SEMA6B, RETREG3, KLC2, SPOCK2, KCNH6, GOLGA7B, INO80C, SLC12A1, CALCOCO1, FADS6, PALM3, DOK6, EIF5, BAIAP2, SLC9A6, XRCC1, ABTB3, MED9, ADRA1D, MARK4, ATP9A, SPPL3, IKBKG, MMD, NRGN, SACK1G, CDK17
Column: elife-70779-fig8-data2.xlsx-Raw_enrichment_results-Unnamed_625
Caption: of the adjusted p-value of each term. See also Figure 8—source data 1 and **Figure 8—source data 2**  Enrichment results of the genes in the consensus module (colored ‘turquoise’)

Genes (275): ZDHHC5, PHOSPHO1, AKAP1, TIMM50, NETO1, ORC6, ARNT2, LDOC1, ZFP90, PARP11, PDZD4, SPINT2, SBF1, ZNF41, RSPH14, OCEL1, EARS2, PAK5, ARCN1, CA12, AACS, UNKL, DDX25, WDR4, SBK1, R3HDM4, RANGRF, FBXL16, FZR1, MICU1, TUBG1, BMP4, JPH3, PKNOX2, PHF20, ZNF574, CHTF8, ZNF749, LOC122526780, CHODL, ASB6, BMP2, MTRFR, SERP2, ATXN7L3B, CASK, TIMM10B, RBM20, ZFP91, KDM2B, CKAP2, MPP1, CAMKK2, B9D1, CDON, TRO, PRKCG, RIC8A, NAP1L3, BORCS5, PIGT, KCTD2, RAI1, MAP3K10, SENP3, MAPK1, SLC17A7, ELAVL3, BLTP3B, FXYD7, ESYT1, SCYL1, RPA1, DDRGK1, UNC119B, ITGA3, ENOX1, RAB9B, C12orf75, CACNA1H, AFG3L2, TMPRSS9, RABGGTA, ATP6V0C, TGFBR3L, TSHZ3, INSYN1, CCDC47, GABRQ, KATNAL1, XBP1, AHNAK2, RAB39B, HRH3, WDR76, CHAF1B, GEMIN7, TBC1D3L, DTWD1, CRABP1, LYPD5, C10orf95, IGF1, UBE2G1, RCN1, CBLN1, PKNOX1, LSM14B, DUT, PVALEF, PRKACA, HSDL1, WDHD1, TUB, ZNF430, TERF2, PAFAH1B1, AMIGO2, FAM171A2, PNMA6A, CPNE7, YIPF2, IFT38, MPP3, LIG4, ZNF667, EIF5AL1, PSMC4, PGS1, EPS8L2, SRSF6, PRR14L, SEC14L4, TK1, CALCA, TIPE1, ALKBH5, SHC2, TCF25, MEGF8, GSKIP, RAE1, SLITRK1, RAB3D, GOT2, HIPK4, PLCB1, SLC9A6, PYDC1, SCN4A, SPTBN2, PARD6A, SORL1, ZNF829, ZCCHC12, NRIP3, SLC66A2, PEX26, TMC2, STIP1, ZCCHC18, CELF5, PRNP, BMAL2, ZDHHC22, MESP2, TP53RK, USB1, ABCA3, DCTN5, MINAR1, PLEKHA5, HS3ST4, SFXN2, CDS2, FAIM2, C2CD5, CDIP1, RIMS4, B4GAT1, DIRAS1, APAF1, PTPN5, ADAMTS10, COCH, ARHGEF17, ADAT1, KLK10, CLEC16A, FKBP4, MED31, ARMC6, SLC23A2, TRMT61A, SH3KBP1, PIP5K1C, PIGQ, DDX10, TSPYL2, ZSCAN29, GPR162, TIRAP, THUMPD1, PNMA3, NBR1, CYP24A1, WDR37, RMC1, CBX5, SPPL3, DEAF1, GSE1, NYNRIN, TMEM229B, CCDC87, NTHL1, NALF2, ABR, CCDC88C, U2AF1, RAB40B, STRN4, ANKRD13D, TUBB4A, FKBP1A, TAF4B, SCO1, UBE2I, SLC39A6, MISP, NAPG, TJP3, TDP1, B3GLCT, RUSF1, ALOX12B, WIZ, CNIH2, RTL1, QPCTL, C1QTNF4, CHMP1B, OSBPL8, RBM23, RAP1GAP2, BAHD1, MRM1, PTCHD1, SEMA4G, PPFIA2, LASP1, SLC35F4, PSPN, ELK3, USP25, TUBGCP4, NOG, TOMM34, ZFP92, ZSCAN1, LDAF1, COL13A1, THAP11, TOM1, CDK16, ATF5, ALG12, SLC38A1, TUBB3, ABCC1, DNAJC5, GDE1, CRTAC1, PRDM4, CEMIP
Column: elife-70779-fig8-data2.xlsx-Raw_enrichment_results-Unnamed_626
Caption: of the adjusted p-value of each term. See also Figure 8—source data 1 and **Figure 8—source data 2**  Enrichment results of the genes in the consensus module (colored ‘turquoise’)

Genes (275): SLC47A1, KRABD5, PDXK, ANKS1B, ZNF559-ZNF177, PNMA6A, SLC43A2, TMX4, TEDC2, CEMIP, MOCOS, MAP7D2, RIC3, KREMEN1, TTC39C, ELAVL3, SPPL3, SUGT1, AARS1, DYRK1B, NYNRIN, PTPRA, NOB1, STRN3, U2AF1, KDM8, MEIOC, TCP11L1, HSP90AA1, LRP3, PKD1, PAK5, CRYM, DRG2, SPTBN2, FSCN2, SCN4A, INSC, LASP1NB, ADPRM, HEATR3, SLC6A15, KDM2B, BCAT1, SLC35E4, KISS1R, PDYN, DMKN, TRIM69, DEDD2, SLC68A1, RACGAP1, PFKP, EPS15L1, GDPGP1, EPOP, TP53BP1, GNB3, PIGT, SORD, GFOD2, UPK1A, WFDC2, MCU, ZNF843, AS3MT, KCNK4, TOR1A, CHP2, UBE2I, MAP3K10, ZNF714, L3MBTL1, RAB40C, TOP6BL, DGKE, THUMPD1, DCT, RMI2, RNF41, UBE2L5, ZFR2, RAP1GAP2, STEEP1, TLNRD1, SIRT3, NUAK1, ITFG2, BBC3, CDK17, CEP76, NCAM2, FXR2, SBNO1, MED31, TMEM191B, KLHL42, CNNM1, DNAAF9, CREBL2, EPS8L2, MC1R, NDEL1, DEF8, GATD1, SULT1A2, PANX2, IPO7, SPNS2, ZNF222, C16orf95, PRDM15, PDK2, MFSD12, B4GAT1, NT5DC3, USP11, ERICH6B, CDKN3, CABLES2, CANT1, FAM168A, ZP1, TMEM63C, BTBD18, CHRNA5, TTC9B, P2RX5, FAM133A, MAPK8IP2, TIMP2, CDYL2, TUBGCP4, DDX6, UBFD1, ZNF575, ZNF544, CCDC32, BMP2, CATSPERG, KLHDC4, BRCC3, SS18L1, MPPE1, GDI1, PPM1F, RADX, ANKEF1, ZDHHC13, USP51, LRRN4, TRIP11, DMWD, UTP4, KIRREL3, TMEM132B, SLC23A2, ZNF470, PPM1E, SPTBN4, BAIAP3, TMEM106C, PLPPR3, ZNF653, RPUSD4, PTPRS, GNAZ, WNK3, B4GALNT1, FTSJ1, ADAD2, STXBP6, ADGRL1, SNX32, KCTD1, ABHD8, ARMH4, SLC27A2, REXO5, DUSP14, DUSP3, THOP1, JAG2, AMIGO2, GRB2, SLC29A2, CACNG8, ALOXE3, SLC25A41, TRAP1, ACTR6, PPP1CA, VRK1, PNMA6F, SIAH3, MGRN1, TNFSF9, ZNF512B, FBXO34, CAMKK2, LANCL3, RHOF, CMAS, EPB41L1, ZNF473, KCNC2, YWHAB, PRMT5, APP, CDH8, WSCD2, STT3A, RAB22A, SPOP, PDPK1, PGRMC1, RTN4RL1, HCN2, NETO2, TDRD9, MYO16, KCNB1, CBLN4, DEPDC5, RGS9, GNG7, SNAPC2, TIMM29, LRRC55, C11orf87, ATP2B3, BBIP1, SFTPA2, PSMC1, NKPD1, CDH3, BORCS8, SYT1, ZNF875, PDZD7, RBFA, AIFM2, TVP23B, ARNT2, SERP2, TBCD, CCR10, ARG2, ZIK1, HERC1, RBFOX2, CCND2, FRY, MPP2, TJP3, ZNF215, IGLON5, ISLR2, EDC4, PTGR3, MAGEC3, CLCN7, MMP15, NSDHL, SYN1, DLG3, UBASH3B, PDE1B, PRMT1, FZR1, ZCCHC18, C17orf100, LDOC1, FANCA, HSD11B1L
Column: elife-70779-fig8-data2.xlsx-Raw_enrichment_results-Unnamed_627
Caption: of the adjusted p-value of each term. See also Figure 8—source data 1 and **Figure 8—source data 2**  Enrichment results of the genes in the consensus module (colored ‘turquoise’)

Genes (276): CATSPERZ, FLYWCH1, PSMD13, PARPBP, ASIC1, ATCAY, C12orf43, KCTD4, SLC35F4, RAB26, C2CD4C, NUTM2B, RNF43, CNKSR2, ZNF556, SSTR2, CFAP20, AP4S1, ACOT8, ZNF223, YBX2, PLCB1, NTS, CAMKK2, CEMIP, CBX8, GSG1L, ECD, CSTF3, APC2, BLOC1S3, OSBP2, NPAS4, NOVA1, ZNF780B, PRPF19, ZNF835, COL2A1, SGSM2, FBXO31, PNMA6A, FHOD3, NUDT14, ELAC2, FGD1, PIP5K1C, RILP, TBC1D24, CNNM2, NGB, TBC1D10C, ZNF208, TBC1D3L, TMEM132C, ACSL4, CANT1, RAB6A, ZNF154, GPI, MYBBP1A, NOTUM, APP, RPUSD2, LGMN, CEND1, MXRA7, PDZD9, TRIM37, GCH1, LONP1, UNKL, AFG3L2, LMAN1L, SPATA2, YWHAH, P2RX5, RHOF, STEEP1, MBOAT7, MEX3B, SAMD14, SEPTIN6, ERVK3-1, VAPB, RIC8B, MAGEC3, DACT1, TMEM106C, DENND6B, QTGAL, SORD, ZNF774, HRH3, MYPOP, NRIP2, BCL11B, CABYR, GABPB1, KITLG, ATRN, GLYR1, CHUK, BEAN1, CHD3, RTN4RL2, CCDC92, SRPRA, TTC9B, MAPK8IP3, ZNF563, SHFL, MPP2, ATP2B3, SLC29A2, DDA1, ZNF569, KCNC3, PLD3, LMO1, XK, CS, REXO5, CHRNA3, UBL4A, LRRC20, KCNJ1, SLITRK4, SLC37A4, PPP1R3E, MFSD12, ST8SIA1, ACTR1A, C17orf100, SIAH3, ADAMTS5, AKAP10, PROSER3, CTXN1, ARSL, KPTN, PTHLH, PLXDC1, THAP11, VSIG10L, SULT1A1, CENPN, NIP7, LTBP4, APAF1, DGCR6, USP20, SAMD10, NPIPA9, RTL5, SPIRE2, GALR1, ZFP92, LSM12, KAT7, SNN, ASPG, EXOSC6, RRP1B, SYT12, SNAP25, PIP4K2B, SFXN3, DIAPH2, TOX2, TUBB3, RNF34, CACNG5, EBP, PIF1, PDXK, GGN, PRKCB, WFDC2, HNRNPL, C11orf68, CDH2, ZNF267, CAMSAP3, USP5, DDX28, PATE2, SHOC2, RIC3, TP53BP1, SLC35E1, ZNF526, MED16, POLRMT, ZNF653, C11orf58, CPT1C, RDH11, MYH10, TSC22D3, MEAK7, DLGAP4, FOXRED2, SLC37A1, COCH, NEFH, TM6SF2, RUSF1, BCL7A, HS6ST3, GATD1, SMARCA4, UBQLN2, AGAP2, TOP6BL, CTU2, TINCR, TTC7B, ADCY9, TOX3, GNAZ, PPP1R1A, ARHGEF7, TIGAR, PNCK, OSBPL8, SART3, CDKN1B, DMXL2, ST3GAL2, GID8, BMP2, LIN7A, VAT1, BCR, CNMD, ANKEF1, SACK1G, CHTF8, TLNRD1, BAIAP3, NOP56, BLTP3B, JHY, DCTN5, NELL1, B3GLCT, MATK, TRAF3, CTR9, HSP90B1, ADAM11, KRAS, ARHGAP20, ZFP91, SLC7A8, RHBDL1, LDAF1, CAMKK1, SLC1A6, KL, SUCLA2, SEH1L, MAP1A, VAMP2, RAE1, PITRM1, TUBB4A, IRGQ, ALKBH5, SLC30A4, ITFG1, GATD3, AVP, SYN1, ELK1, DIRAS1
Column: elife-70779-fig8-data2.xlsx-Raw_enrichment_results-Unnamed_628
Caption: of the adjusted p-value of each term. See also Figure 8—source data 1 and **Figure 8—source data 2**  Enrichment results of the genes in the consensus module (colored ‘turquoise’)

Genes (271): UNKL, BTBD6, EIF3C, ITGA3, PDZD4, RPA1, MEX3B, CWF19L1, AKR1E2, COG1, JMJD6, ECSIT, ZNF630, CDT1, SFXN2, EEF2, ANO5, COL2A1, ANKS1B, CCNP, NCR3LG1, ZNF235, G6PC3, CTXN2, FOXRED1, SLC35A2, KRABD5, PDCD7, TMEM185A, COCH, MARCHF9, CHP2, USP22, ENO2, SBK1, ESRP2, PHKB, ICAM5, CEND1, PFKM, MAGED2, MED21, LDAF1, ADAMTS5, THOC5, ZNF671, PALM, RHNO1, RAB3D, BCAS4, LYSMD2, LASP1, PELI3, TSPAN7, ISM1, PFAS, PPME1, ERCC2, NBEA, GLT8D2, TLNRD1, GNAS, NOB1, EPN3, SBF1, ARMH4, EXOSC6, RTL9, C2CD5, CLEC4G, SPRED3, COX10, MPP1, SNAP25, TRIM66, TP53TG3D, TMEM132A, SYT12, PKP3, OXGR1, RAC3, LPIN2, WDR4, ACBD4, EIF1AD, DAAM1, ATP2A3, INA, PITPNM1, B9D1, NECAB2, IGF1, SPOCK2, ZNF57, ESRRA, PDCD2L, TMED8, CASKIN1, MED26, HYLS1, PAK3, ALOX12B, SAFB, CABIN1, GARIN5A, CACNG4, EDC4, GDAP1L1, TNK1, THOP1, GID8, MNT, DUOX2, TMEM255A, CEP76, PPIP5K1, CLCN7, B3GNT4, ADISSP, TMEM179, MAP1A, LILRB5, WDR24, BCR, ZNF681, HCN2, GDE1, RCVRN, MTMR4, ABTB3, YPEL4, CYP46A1, RNF34, GRIK1, NAPA, TCF25, KCNN4, FAHD1, ZSWIM3, RAD51, SOX1, NUDT4, SUCLA2, CELF4, TMX4, PEG3, B4GALT6, GLT1D1, KLHL34, ELAVL1, CHGA, NUDT15, HCCS, ZP1, PSMC4, FERRY3, MAP3K10, SYT1, PIP5K1C, KL, ZFR2, EIF4G2, MIEF2, CFAP410, FBXO34, KCNN1, RAB22A, DMXL2, KAZALD1, NOVA2, L1CAM, RNMT, ZNF570, KIAA1549L, PCDH19, PDXK, CAMKK1, UNC45A, SLC22A17, YPEL2, TNFSF9, B9D2, SLC25A22, PTPRA, BCL7A, NAGPA, ZNF521, EFL1, GRK2, RPP25, VAC14, RFPL2, NPAS4, CAMKK2, SRP54, PPP2R1A, NUTM2E, USP10, AIRE, MATK, ACTR6, CACNG3, GPR179, HYOU1, CITED1, DNAJC9, TXNDC11, KCTD17, FBXW9, UBOX5, YJEFN3, TASP1, NDRG3, DBNDD1, MIP, ELK1, AMN, EIF4ENIF1, OPRL1, NKRF, SLC66A2, FDXACB1, PPFIA2, GNAO1, CORO1C, ACOT8, NPHS1, JPH3, AFF2, CCDC91, PPP1R3E, SMARCD1, ATP2B3, ALOX15, PLCB4, RPS6KA5, KCNQ2, ACTN1, HSPA8, AKAP8, FAM234B, CORO7, RASGRF1, ANKRD52, LMO1, PCDH8, KITLG, ZSCAN22, DGCR2, PLK5, SPIN2B, MLLT1, ADRA2A, CSNK2A2, GSK3A, STRN3, CMTM1, ATP6V0C, UTP4, CACNB1, GPR107, CBX4, HIPK4, ASGR1, NBR1, EEF2K, KISS1R, TP53AIP1, AP2A1, KDM2B, KREMEN2
Column: elife-70779-fig8-data2.xlsx-Raw_enrichment_results-Unnamed_629
Caption: of the adjusted p-value of each term. See also Figure 8—source data 1 and **Figure 8—source data 2**  Enrichment results of the genes in the consensus module (colored ‘turquoise’)

Genes (273): SOCS7, PKMYT1, CLTCL1, LBHD2, NRIP3, ZGLP1, KIRREL2, VSTM2B, CDH2, SFTPD, MFSD11, JKAMP, ESRP2, PSMD12, TMEM38A, RBFA, TSPAN9, CILP, ZNF519, CABIN1, CRIP2, SLC6A15, ZG16B, DOC2B, FBXL16, PLA2G15, HEMK2, CEP170B, PRKCB, AS3MT, FXYD7, HTR2C, PRDM4, POLR3E, DPP3, PNCK, NOS2, SOHLH2, AMFR, AFG2B, PORCN, ARMH4, TMEM132D, CLP1, DACT1, PRR36, GLTPD2, EID3, RPS6KA4, PAK3, GRK2, AP2A2, ZSWIM9, TRMT2B, ASB8, DLG4, TMED3, ZNF554, AIRE, GCHFR, WIZ, PHLPP2, EFL1, SSTR3, DDX25, PLD3, TMTC1, SLC22A17, ATF5, TIAM1, SLC12A1, RANGRF, ASXL3, SYNE4, PPM1E, WNT8B, MAPK8IP3, EML1, FANCF, BTRC, GPR68, ZNF132, RAP2A, ATCAY, F7, SLC47A1, DNAJA3, SCAMP5, CILP2, NTN4, GRIN2B, MCOLN1, VPS35, THUMPD1, RTN4RL1, HNRNPL, METTL1, DNASE1L1, ZNF441, KDM2B, MSL3, NRIP1, CSNK1D, NDRG4, TTPAL, ATP6AP1, TJP3, CPEB1, ZNF304, NDUFAF5, SLC38A8, CBLN1, MICU1, ISM1, ADNP, VPS11, ATP6AP2, CA7, TRIM66, DCLK1, SPRYD4, PELI3, PRPF19, LIN7A, PTCHD1, GAS7, MLST8, EEF1A2, BCAT1, PIM2, SCARB1, GALNT18, CDC25B, FASTKD5, EXOSC6, REXO1, NT5DC3, ZNF546, SULT1A2, CKMT1B, FNDC3A, GALNT16, AP4S1, CACNA1G, KDM8, CLCN7, HEXIM1, TLE6, RNF34, ADARB1, EDN3, SGSH, LENG9, CALML3, BOLA2, KLHDC4, GNPTAB, PDCD11, DBNDD1, ACTR6, SHANK3, BRCC3, ZBTB7A, ZNF610, ATP2A3, PLCB1, MISP, GNAS, DHX40, AARS1, GID4, LRRC56, SAMD15, ARL4D, LEO1, SGSM1, TIRAP, ZSWIM3, CD99L2, RAD51AP1, RMC1, MRPS16, PRDM10, TVP23B, UBE3B, ZNF335, LETMD1, CBFA2T3, FARSA, ATP1A3, CHRNA4, CFAP410, PFKM, INSM2, POLRMT, BCO2, SEPTIN6, CST6, CS, FTSJ1, NUDT15, ADAMTS10, CD6, KRAS, CARMIL3, PABPC1L2B, TTC9B, SLC25A22, C1GALT1C1, EGLN2, MOAP1, MEX3B, SRC, BMAL2, CLMP, KIAA0513, RHOF, ZSCAN1, LONP1, ACY3, ZXDB, RCCD1, PRR14L, VTI1A, KLK10, P4HA3, SYN3, NUDT4, B3GNT4, PVR, STAC2, ZNF233, PDZD9, CBARP, RNMT, USP51, ALOXE3, TMOD2, SSBP4, MEIOB, HDAC5, CIC, PCDH20, CALB2, RAP1GAP2, APLP2, POLR1G, ZC3H7A, DENR, UBE2G1, ANKRD13D, AKAIN1, TERF2, PLPPR2, PKNOX1, NCS1, PNMA8B, FBXO3, NF2, FADS6, ARK2C, MC1R, POLR2A, CLSTN3, ZNF267, AVP, ALG1, STRN3, PDK2, PPP5C, SLC25A41, KCNJ11, ZNF793
Column: elife-70779-fig8-data2.xlsx-Raw_enrichment_results-Unnamed_630
Caption: of the adjusted p-value of each term. See also Figure 8—source data 1 and **Figure 8—source data 2**  Enrichment results of the genes in the consensus module (colored ‘turquoise’)

Genes (272): RMC1, PPP1CA, GIT2, GABRQ, SLC2A14, STRN4, EEF2K, ANXA11, SUMO3, ACOT9, B9D2, ZBTB7A, ZNF821, SPNS2, DPP3, GDI1, GRIPAP1, RHOF, CNNM2, TMEM255A, SLC30A4, FBXW9, DRG2, RRP1B, NRIP3, HMCN2, CDH22, TLE5, ELK3, ZNF229, AHSA1, TIMM8A, DACT1, SYNGR3, L1CAM, ANKRD29, CALM3, SLC12A5, CKMT1A, BCL7A, STMN3, PPP3CB, NOB1, PABPC1L2A, PLPPR3, HROB, RAPGEFL1, FLYWCH1, AP3B2, CDIP1, DPAGT1, NMRK2, TTI1, MRPL42, TRPC5, RTN1, KDM2B, GLS2, PCBP3, PLCXD1, EDN3, SLC7A6, AKAP10, HEXIM2, MOCS3, CSRNP2, TASP1, PDZD7, MLLT1, YBX2, PIP4K2B, AP4S1, KLF16, GAL3ST3, MYH10, ZDHHC24, LTBP4, NRXN2, NLK, TOMM40, P2RX5, RINL, NDUFA9, KCNC3, GNG13, VN1R1, TEDC1, ADNP2, C19orf12, PARP11, LZTS3, RAD23A, HACD3, SPIN3, AKAP6, DUT, DDRGK1, LDAF1, GAL, PPFIA2, RIMBP2, UBR7, CCDC88C, ORC6, PORCN, BRI3BP, SULT1A4, GSPT1, EBP, EPS15L1, PLA2G15, PRR36, HSP90B1, ZNF540, ZNF780A, KLHL42, UBE2G1, USP7, FOSB, MAPK8IP3, MCU, MINAR1, ELL, GRIK5, CCNA1, FBXO22, TM7SF3, LARGE1, KIRREL3, AP5S1, ARMC7, SYT7, ANKRD16, CDADC1, VPS33A, SEPTIN5, LIAT1, MBTPS1, APC2, VSIG10L, KIRREL2, HIPK4, TOX3, AHNAK2, CDON, KLHL1, ASB8, CSNK2A3, CASK, ARSG, SLC26A11, ZNF534, ZNF778, TGFBR3L, ESCO1, LMNTD2, H4C16, MAPK6, CFAP410, MACROD2, CLDN6, SLC39A9, CABP7, SACK1G, HUNK, CAPRIN1, DKC1, SVIP, ZDHHC5, DUSP3, KCNQ2, MATK, IPO7, CRB3, ZNF324B, KCNJ14, SAMD14, GRIA3, NCAM2, PIN1, GNPTAB, ADAMTS8, EIF3C, TTC12, AP2A2, CCDC184, EPB41L3, LEO1, DEF8, IPO5, PRC1, ANKRD13D, PALM, PRPS2, FBXL20, PARPBP, CREB3L3, RRAD, PHLPP2, NUDT21, ZCCHC12, ELAVL3, HS3ST2, ST8SIA5, ALKBH6, CDR2, SIN3B, ATP23, RALGAPA1, DOC2B, MUC6, MINK1, CACNG3, ZNF93, CAPRIN2, EVL, ZSCAN18, FOXK2, DPH1, SPRYD4, FDX2, CA10, AP1G2, PDXP, CPNE6, PAFAH1B3, ABCC8, HPS4, PTRH2, B4GALT6, GSE1, DEPDC5, DCLRE1A, ABCB9, TRIM37, SCO1, FXR2, APLP2, MAPRE2, ST3GAL2, FNDC3A, DAAM1, NOPCHAP1, LAMP5, KCNK15, CPEB1, SS18L1, VPS18, CTU2, PDZD4, SGSM1, TMEM132A, DCUN1D2, TP53TG3D, KPNA3, CALHM1, EIF5, MGAT5B, CDH8, ZNF556, KITLG, BRSK1, DPCD, GRAMD1B, PGM2L1, CORO1C, SYNE4, AARS1, PGP, VAMP2, AMER1, FAHD1
Column: elife-70779-fig8-data2.xlsx-Raw_enrichment_results-Unnamed_631
Caption: of the adjusted p-value of each term. See also Figure 8—source data 1 and **Figure 8—source data 2**  Enrichment results of the genes in the consensus module (colored ‘turquoise’)

Paper: PMC9005191 (part 64 of 167)
